Gene lists read by software from the paper's tables and supplementary files (Rummagene). Names were converted to human gene symbols, whatever the organism studied; row order is not kept.

Genes (6): C2, C3, F2, F3, FOXG1, ID1
Column: vg5c00017_si_001.pdf-3-Column

Paper: PMC12100548
